Paper: PMC6723978
Source: Rummagene, which extracts columns of genes from supplementary tables. Genes are given as human symbols even where the study used another organism, and not in the table's order.

Column: genes-10-00617.nxml--Gene_Name
Caption: their expression profiles were shown in Figure 4b. Eleven of them were differentially expressed (**Table 1**)  Differentially expressed genes between pre-laying and laying hens. Fragments per kilobase of exon per million mapped reads (FPKM)CYP2AC1CYP1A2CYP1A1CYP3A4CYP2C23aCYP51A1CYP2D6CYP2C45CYP2B4LCYP4F11CYP7A1
Genes (7): CYP1A1 CYP1A2 CYP2D6 CYP3A4 CYP4F11 CYP51A1 CYP7A1
